Paper: PMC11157809
Gene lists read by software from the paper's tables and supplementary files (Rummagene). Names were converted to human gene symbols, whatever the organism studied; row order is not kept.

Column: 12935_2024_3383_MOESM4_ESM.xlsx-Sheet1-Supplementary_Table1_DEGs_in_GSE41328
Genes (909): SLC39A10, EIF4E3, RCN3, HPGDS, SLC26A3, SGK1, TMEM220, SLC4A4, GGH, OLR1, IDH3A, ACAT1, MB, CEACAM1, PLAUR, SERPINB2, TRPM4, SLC29A1, SQOR, GSTZ1, JAG2, PTPN12, HSPH1, PID1, MAMDC2, INHBA, CCND1, IGFL2, ADA, TM4SF1, MCOLN2, PYY, BAMBI, PTGS1, PLCE1, PRDX6, SLCO4A1, PLCD3, HIGD1A, GNG4, LIMA1, MUC4, ARRDC4, MUC2, TRIB3, SI, FAM107A, S100A8, EPB41L3, LARGE2, NUDT9, LDHD, SHD, SLC25A34, MAP3K8, CXCL10, COMP, F2R, PPP1R1A, ITGAV, ETS2, EPHX4, HSBP1L1, TINAG, TNFRSF12A, UBE2S, LGR6, OTC, CTSH, AOC1, HSPB6, SERPINE2, KRT23, SLC7A5, DHRS1, TMEM154, UGT2B17, ARID3A, SLC17A4, LOX, ZNRF3, ACSM3, ATG4A, LGALS9, TRHDE, BMP2, ABCA8, SHISA2, F2RL2, CHST5, EDAR, MOGAT2, TTLL6, CA12, SCNN1B, PLPP4, FAP, GREM1, SLC35D1, IL33, SULT1B1, PLCL2, ST6GALNAC1, SPOCK1, TMEM100, PODXL, TAS2R39, DQX1, HILPDA, MZB1, TGIF2, HK2, SPNS2, PRAP1, RBM47, MPC1, PLAAT2, ABI3BP, SIDT1, GDF15, CHGB, SFTA2, BGN, HS2ST1, ETFDH, HMGCS2, NKX2-3, NFE2L3, C16orf89, MACIR, ESM1, TNFRSF10B, IFITM1, MRGBP, TJP3, DPP10, EPHB1, LRRC19, CEBPB, DHRS9, CAPN8, UNC5CL, ZBTB7C, INHBB, SMIM14, OR7A10, CXCL6, FAM162A, PDZK1IP1, LETM1, SHPK, WNT5A, PROM1, NPTX2, SPIB, CD44, CAVIN2, TPK1, ITM2C, HMGCL, DEFB1, IL6R, COL5A2, CXCL1, TFF1, ADAMDEC1, UGT2B28, PLCD1, MMP9, SINHCAF, GPT, CKB, TMEM158, CLMN, APOBR, TENT5C, ZIC2, DECR1, DISP2, POSTN, FKBP10, PFDN4, SERPINH1, SNTB1, ARSF, C3orf80, SKAP1, CCN4, GBA3, NR5A2, IL1B, FABP2, CIDEC, SULF1, ENDOD1, MDK, CXCL2, RAB31, ANK3, ADH6, AMOTL2, CLDN2, UGT2A3, CD177, C11orf86, UBE2C, CDH11, ANLN, PTGER4, AHCYL2, ANTXR1, KLK1, VDR, KIF13B, MMP12, PRKACB, C3orf70, EPDR1, NHSL1, CXCL12, ACOX3, CAMTA2, MYO1D, BICDL2, ECI2, CCL28, TNFSF9, LGALS2, GCNT3, FHL1, MT1M, RHOF, FABP1, CLDN1, SMPDL3B, CLDN7, GRP, PALD1, SELE, LXN, TNFRSF11A, FGFBP1, SCRN1, PLAU, SLC51B, MATCAP2, GLTP, ODAM, NUDCD1, TTC22, PTP4A3, SLC26A2, LAIR2, ADAM12, BEX5, ERN2, ISX, ELOVL6, CXCL3, AMT, IL1R2, GPR137B, NOC3L, ZG16, ELOVL5, CST1, COL11A1, TRIM29, FNDC1, PRSS23, SLC9A1, CDHR2, HBB, LRRC75A, KRT6A, KLHL13, NR1H4, FRMD3, CAPN5, FJX1, HOMER1, TMEM238L, BCL2A1, LDLRAD3, SLC22A5, UQCRC1, TMEM171, CLEC11A, DSC2, CST2, PDE6A, VIP, PTP4A1, PDGFC, ACSF2, VSNL1, EFNA2, SLC1A1, MSLN, AQP8, ACADS, NKD2, NR3C2, LRRC1, DMKN, BMP4, CCL20, FCGR3B, MS4A8, IFFO2, CHP2, TACSTD2, MEP1A, AKAP19, FCGBP, SMIM31, PRKCD, KRT20, PDGFRB, TIMP3, MAOA, DKK1, VSIG2, RAD54B, EDNRA, KLF4, BEX2, TGFBI, CCDC69, STMN3, SFRP1, LGALS4, CA4, PPP1R14D, SRPX2, EPHX2, CFI, TP53I3, TEAD4, CDC50B, S100A14, KRT24, CPT2, ADAMTS12, IGF2BP3, TAF1A, PACSIN2, PIGZ, HOPX, ARMC10, MYEOV, CARD6, PCK1, ENOSF1, NOTCH3, LRRC66, AXIN2, ADH1C, CD27, TSPAN7, SOX9, RERGL, B3GNT6, SERPINI1, CTTNBP2, ADRA2A, SLC27A2, SFXN3, STK3, HSD17B11, MT1F, LGR5, ACAA2, PRIMA1, CCDC68, SLC16A9, GUCA2A, TMEM61, SOSTDC1, ISG15, C2, STMN2, SLC6A14, CEACAM7, GTF2IRD1, FAM149A, AHR, SLC2A12, TNS4, EYA2, CTHRC1, MSX2, SCO1, MSX1, HOXC6, BEST4, ASAP3, TWIST1, HRCT1, MYC, GCG, RAI14, FKBP5, HSD17B2, RETSAT, PITX1, FGF19, IFITM3, PGCKA1, LAMC2, TSPAN1, CSGALNACT1, GNE, E2F6, MET, DPEP1, HEPACAM2, SPARC, ASRGL1, APCDD1, ISLR, CXCL8, PLD1, SLC39A2, CEMIP, TNFSF15, CYP2C18, CLCN2, ANOS1, CKAP2, TST, AIFM3, HHLA2, APOL1, CCDC85B, ACADVL, CIDEB, CDC25B, NPY1R, AGTR1, NEU4, MMP7, SPDEF, CLCA4, COL8A1, TDP2, HOXB8, HS6ST2, SEMA6A, SFRP4, PSAT1, GPD1L, AKR1B10, CASP7, COL1A2, FMO5, COL1A1, PLIN1, NKD1, SLC51A, FN1, MLXIP, KRT80, AKAP7, BTNL3, EPYC, MATN3, NEBL, CLIC5, ECM1, PPP1R35, MS4A12, LOXL2, PHLDA1, SULT1A2, CPNE1, PAG1, MFAP2, ZAN, CHRDL1, LCN2, TMEM37, SERPINA6, SATB2, TMPRSS3, BCHE, FKBP1B, REEP6, CDHR5, TPSG1, PGM1, LPAR1, ADH1A, NIBAN1, TMPRSS2, CAMSAP2, RARRES1, TTYH3, RHBDF2, SOX4, CBFB, PMAIP1, PLA2G2A, MALL, LOXL1, PLAC8, EEPD1, IGFBP7, LPCAT4, FGF21, CCL18, MXI1, SELENBP1, CXCL5, REG3A, INSM1, PROCR, LYPD8, ABCG2, PRKAR2B, ANXA1, RAPGEFL1, TCEA3, ASCL2, VWA5A, RCAN2, NXPE1, FLNB, DKK3, AKR1C1, SCGN, SLC9A2, FUCA1, GZMB, S100A11, PAQR8, GBA2, TNFAIP6, TIMP1, LRRC31, SIAE, SLC30A10, LRP8, PLA2G7, FBN1, CHGA, GCNT2, GALM, KLK10, SBSPON, HADH, CES2, ENC1, FOXQ1, DENND2A, PCOLCE, TRIP6, TMT1A, SLC22A23, P3H2, LRRC15, DUSP4, EMP1, GREM2, GPA33, CTSK, EGFL6, MBOAT1, MYO1A, ZNF697, SPINK5, FOXA1, LEMD1, MAL, APPL2, SLC2A1, ATP1A2, ARL14, TLCD2, SULT2B1, VIPR1, TMEM9, S100A2, PMEPA1, CLDN23, GGT6, MOB3B, COL15A1, ADTRP, CA2, A1CF, SPAG16, GDPD2, B3GALT5, FA2H, GNPDA1, SCIN, EPN3, ZC3HAV1L, LAMP3, ATP8A1, LAMA1, GPR15LG, B3GNT7, ANG, TESC, CDS1, IFITM2, PTGDR, ALKAL2, CWH43, BCAS1, UGT2B15, TRPM6, CNNM4, SNX10, IRAG2, PRRX1, COL10A1, AEBP1, SP5, MMP1, EVA1A, GSTA3, CLIC3, COL9A3, GPALPP1, THY1, AJUBA, CNTN3, GUCA2B, SLC39A5, REG1A, LIPH, LY6E, STYK1, PDE9A, IGFBP3, ECRG4, PPM1H, MXD1, CYP4X1, PADI2, ULBP2, ITGA2, SLC7A11, GSTA1, SORD, TRAF5, SLC19A2, CFB, IQGAP2, BRINP3, GLIPR2, SKIL, BBLN, AMIGO2, TEX30, KBTBD11, RNF43, GRHL1, PBLD, ADIPOQ, CXCL11, GDPD3, PTK7, DNASE1L3, OXCT1, S100A9, NAGPA, PAQR5, SERPINB5, PHLDA3, EDN3, CPM, REG1B, TPD52L2, LEF1, MMP3, SLC38A4, CYP4F12, SCN7A, COL16A1, WNT11, MMP11, SCNN1A, SERPIND1, MZT1, SGK2, C1orf115, MTUS1, TMEM72, RHBDL2, ZNF267, SST, HTRA1, VILL, THBS2, MMP10, ATP8B1, RNF186, HSPA2, COL6A3, MXRA5, MX2, GOLM1, PLAAT3, ALDH6A1, CHI3L1, MGAT4A, PRR7, GALNT12, POGLUT2, PLOD3, MXRA8, IFI6, CALM1, TUBAL3, STARD5, MACC1, SULT1A1, ENTPD5, PUS7, CD46, TMEM243, BCAR3, SCARA5, ARL4C, NXT1, NAT2, TMEM35A, ADH1B, HSD11B2, HTRA3, H1-2, COL4A1, PPP2R3A, SLC17A5, SLC6A6, OSBPL3, SLC25A23, CEL, TNFRSF17, PDE3A, IER5L, FAM3D, FXYD1, TCN1, RASSF10, VCAN, C6orf136, ME2, SEMA6D, PDP1, C1orf210, TOP1MT, DRAM1, HPGD, AGT, THRB, VIT, PGAP4, STC2, MPND, FOSB, NAP1L2, RNF125, IL6, TCFL5, CCNO, SLC1A7, MT1G, CHCT1, FOXD1, DHRS11, IMPA2, BEST2, FXYD3, MAST3, ABHD3, PTPRH, SMPD3, LZTS3, TLCD4, MMP14, TNFRSF11B, XDH, CITED2, APOC1, QPCT, SAMD13, HECTD3, KCNJ1, LYZ, FXYD5, EHHADH, CAPG, AKR7A3, AREG, LUM, SRPX, SLC44A4, TMCC3, SPP1, TP53INP2, AZGP1, ATP11A, MUC12, CAPN9, FOXD2, ITM2A, ZNF575, GASK1B, ETV4, STAP2, FAM217B, NXPE4, EFHC2, DUSP14, GAS2, TMEM54, ELAPOR1, ANGPTL1, PLP1, ECH1, WDR43, CA1, PEX26, C7, NDRG2, SPINK2, CES3, COXFA4L3, MYOT, MMP28, COL12A1, ANO10, HIBCH, MUC5B, ST6GALNAC6, DCUN1D5, TCF21, SLC16A4, C5orf46, C2CD4A, MTM1, PHLPP2, PARM1, PLS3, GPM6B, TMT1B, FSCN1, DUOXA2, EREG, DACT1, RUNDC3B, HAPLN1, WNT2, CDA, EPHA2, NDRG1, TFCP2L1, GRINA, PDPN, CLU, ETHE1, GTF3A, ADAMTS2, TDO2, MEP1B, CA7, SLC7A7, CREB3L1, SH3BGRL2, SPPL2A, CGN, COL5A1, NAAA, PDK4, OLFML2B, ZNF703, GNA11, DACH1, C16orf54, CTSE, NT5C3B, ANPEP, CDKN2A, ARHGAP44, RAB27A, SMPDL3A, POLR1D, LTBP2, ATP2A3, BLNK, CDH3, DPT, DKK4, PTPRR, PROX1, ADAM19, PKIB, SPMIP4, OGN, PAPSS2, UGDH, COL3A1, PXMP2, ZZEF1

Column: 12935_2024_3383_MOESM5_ESM.xlsx-Sheet1-Supplementary_Table2_DEGs_in_GSE44076
Genes (1566): LAMA3, RFC3, WDR46, JCHAIN, AQP8, FKBP1B, RUBCNL, CYP2W1, STC1, AKAP19, IARS1, RILP, NXT1, WFDC1, SLCO4A1, RCL1, AKR7A3, LRRN2, CKAP2, AURKA, GAREM1, ETNK1, SFRP4, ECRG4, TSC22D3, NR2C2AP, DCUN1D5, S100A9, VSIR, GINS2, MT1G, LIMA1, IL18, STC2, FGL2, CHRDL1, DSC3, TCN2, CEMIP, HENMT1, EEF1AKMT1, GSTZ1, TWIST1, SLC7A5, MAOA, TMEM158, LGALS4, IL1R2, ZNF611, SGK2, PHYKPL, PDZRN4, ZNF239, SINHCAF, EDN3, BEX1, SNX24, CENPE, KCNQ1, RHBDL2, BHLHE40, BMP7, SLC60A1, TPX2, TTPAL, CNTN4, ZG16, METTL26, CXCL12, RIOK3, ST6GALNAC6, ZPR1, RHOF, CENPH, AZGP1, GIMAP4, TPD52L1, FBLN5, IMPDH1, FOXA1, KCNE3, BLM, CADPS, FAM107B, RIGI, PDE9A, DBF4, CAVIN2, OAF, PDK4, PYY, RIPPLY3, GCNT3, ACVR1C, LPCAT1, ST3GAL4, SLIT2, FUCA1, POPDC2, CYP4F12, CKS2, NPM3, SOCS6, ABCE1, S100A2, HSPA2, PRPF6, PTRH1, VIP, A2M, SIAE, SH3BGRL2, SLC3A2, EMD, ITLN1, MRGBP, SCRG1, QSOX2, LEAP2, NAA20, SPIB, SKA3, CA7, DEFA6, MICAL2, HOXD1, CBX4, SH3KBP1, SPINK2, CILP, ENC1, PLN, NPY, CDC42EP5, EBF1, DDX39A, C8G, DES, NPY1R, MOCS3, H2BC5, PYCR1, ACOX1, NR3C2, RIPK2, NAT1, AEN, SOX9, MAD2L1, TMC4, LAPTM4B, PDE5A, SLC13A2, HGD, SMPDL3A, EPB41L3, GCOM1, GZMB, TRIP6, PDRG1, ZNF593, F2RL1, NR1H4, ZNF469, RAB27A, MRGPRF, COMP, PRKDC, SLC28A2, NOSTRIN, ATP11A, HSD17B2, MSANTD3, CHST5, AFF3, SYTL2, DEPDC1B, PIMREG, PPRC1, EEF1E1, GNAI1, AHNAK, CELSR1, FOLR2, PUS1, PPARGC1A, EXOSC4, CEACAM7, BICDL2, MYLK, MSRB3, PPAN, GREM2, FAS, AUNIP, HIGD1A, HPDL, CLDN1, NOPCHAP1, OASL, SULT1B1, HEXIM1, LPAR1, EPHX2, TMEM72, XAF1, TEX11, ADK, ANPEP, PANK3, PTP4A3, C1orf210, DYRK2, CNNM2, MCM4, C7, POU2AF1, PLEKHG4, AJUBA, SLC46A3, USP18, TMEM47, UBA2, MIF, APOBEC3A, TNFRSF11B, FAM111B, ITGA2, KIF18A, ATOSA, CDC25C, CENPW, RUVBL1, PDZK1IP1, ZC3H12C, GYPC, GRAMD1A, SLCO1B3, NXPE1, IQGAP2, TCF21, FANCB, STIL, NOLC1, MT2A, KRT7, TRIB3, OSBPL3, TMEM171, CCNYL1, PXMP2, ACTL10, A1CF, PADI2, CIP2A, RNF183, LGI1, INSM1, LRRC66, PIGR, ITGA8, H2AC6, PHGR1, LRP8, UBE2T, PTPRR, MIER3, PLEKHB1, ADH1C, SYNE3, MS4A12, CFD, ATIC, USP2, MYL9, SEMA4G, S100P, MMRN1, IPO5, PLCB4, XPOT, LY6G6D, AGTR1, FDCSP, PPP1R36, HAPLN1, GTF2IRD1, SPAG4, ATP8B1, GSDMB, FKBP10, MTFR2, LARGE2, BBLN, CCT6A, MGP, C1orf21, CASQ2, PRMT3, TACSTD2, FRMD3, PTN, PIP5K1B, RUNDC3B, ETFDH, FLVCR2, WSCD1, HSPB8, SOCS2, HPSE, GTPBP4, COL17A1, NCAPD2, F13A1, PRPH, NEDD9, MYO1C, MYH11, YDJC, CAD, SHROOM4, CTHRC1, PPP2R3A, TCEA3, TMCC3, CAB39, ZFP69B, FRZB, NOP2, CDCA7, OLFM1, RGS16, H2AC25, CIPC, IL6R, ARHGAP44, LCN2, SLC9A2, GNG12, WDR77, NBEA, PCSK2, PSMA7, CALB2, UGGT2, SH3BGR, COL10A1, GDPD3, TGIF1, EPB41L4A, PDCD2L, SETBP1, DUSP4, IL10RB, ABCA8, FOXA2, B3GNT6, NHERF4, MCM7, EPB41L4B, THY1, CA9, ABCB1, FNBP1, SMIM14, PRPF4, THRB, NUDT1, ACSF2, RRM2, PCOLCE2, ATR, SCIN, BRIX1, GRINA, SQOR, IER5L, EDNRA, SERINC2, RSPO3, ADNP, SLC20A1, AKR1B10, DGAT2, PPIL1, ANLN, UGT2B15, FABP2, HPGDS, CRIP1, DUSP5, MUC12, GCNT2, LRRC19, BMP4, MEST, GIMAP5, NMU, NXPE4, GGT6, CXCL11, ATP6V1F, FBLN2, SAMD9, MAD2L2, HILPDA, MRPL3, PABPC1L, FAM107A, SCNN1B, CAPN2, SLC7A1, POLA1, BMP3, MSX1, HSBP1L1, C1orf115, DHRS11, AKAP12, TOMM34, IFRD2, MYBL2, AGR3, CCL20, FXYD5, MX1, TGDS, OPN3, SGK1, DHRS1, CDCA5, CAMK2D, COLEC12, KRT6B, NOP58, KL, FMO4, CCDC68, FAM89A, PLS1, HERC6, COCH, NAA25, MYOT, MUSTN1, AMN, TRIP13, ERN2, CYBRD1, B3GNT8, CAMK2N1, ATP2B1, ECT2, FABP4, NEUROD1, PCK1, GPR171, HBB, CHMP1B, MELK, HSD17B11, GRHL3, DNTTIP1, RHOC, PRKACB, COL7A1, TAC1, ARID3A, NR0B2, CCL19, TMEM100, OCEL1, ESM1, COX7A1, RASSF6, BAMBI, RNASEH2A, CLTB, NFXL1, GGH, ASPHD1, STOX2, MARVELD3, PTGER4, DDX60L, NUP155, WDR43, POLD2, BRCA2, PPP1R35, PINK1, SQLE, MUC2, GPN3, SESN2, NDNF, IPO7, RSPO2, CCDC138, PTPRCAP, TNFAIP6, REP15, AGT, KIF20A, CHCHD10, S100B, TP53I3, POLD4, NPTX2, TRMT1, KIF4A, TRANK1, PPP1R14A, ACTG2, PROX1, ENOPH1, OGN, GPR18, GCG, RACGAP1, IFIT3, LGR5, SLC25A23, KIF14, DDX10, GPM6B, MMP9, GHR, RBM47, TRMT112, LPCAT4, SI, TSHZ1, CLDN7, RAD51AP1, HSD3B2, LGR6, TMED6, FXYD3, ARMC10, CHI3L1, MORC4, MRPS23, ADAMDEC1, BEST2, NDC80, ACO2, SIM2, C2orf72, POLB, ADAMTS1, NEDD4L, XPO5, TCEAL7, ANAPC1, GNG7, LAMA1, TCF7, GPT, CEBPB, MCM10, TPSG1, NUFIP1, TSPAN5, ISG15, KIF23, TMEM220, MYO1A, DDX21, PCSK5, EXO1, ADTRP, ODC1, ADGRG7, DNAJB4, TRPM6, GNA11, ZMAT1, EIF4E3, AIFM3, GALNT12, SPC25, CXXC5, SSPN, CLDN5, ANK3, CTSV, GUCA2A, URB2, S100A11, CFL2, MSL3B, STX19, AGTRAP, ETHE1, CCL13, FGFBP1, NKX2-3, PRIMA1, CPNE5, RGS2, TMEM41A, UGP2, MMP12, TENT5C, NUDCD1, CRACD, ARMCX1, PLCG2, HSPB3, CXCL5, MTHFD1L, SLC25A32, TESC, CYP2S1, CCDC86, LRRN4CL, SSBP1, TLCD4, ASPM, PNMA1, AXIN2, GTF3A, REG1B, KRT12, CTSG, SCUBE2, CBX3, OIP5, C4orf46, PARM1, VCAN, CYP2C18, SMPD3, CKAP5, KCTD1, FBXO32, NR5A2, GPR143, ASPA, CCL11, MT1F, ZBTB7C, CENPL, ANXA9, KLRB1, TBC1D10A, CNGA1, RPS14, CYP39A1, PDCD4, PSAT1, SLC1A1, CKB, PLSCR4, CKS1B, ZNF575, FOXQ1, SRM, OAS1, NUP37, MAMDC2, TAF1D, RDH5, CITED2, HJURP, KCTD14, STMN2, HHLA2, PEG3, TCFL5, ADA, MPC1, SLCO2A1, PRDX6, KIF26A, NUSAP1, ACAA2, CLDN2, PRKCB, CNNM4, SELENBP1, DQX1, TMEM140, RNF125, DUSP2, MS4A1, GLIPR2, VEGFD, NAT2, SRI, ETV4, UBE2S, CAPN5, MPND, CCNB1, UGDH, HMGCS2, MEF2C, COL5A1, RNF43, IL1B, KRTAP13-2, GNPDA1, UTP4, CCDC80, CLRN3, SLC20A2, CDKN2B, PMP22, PID1, MUC13, FFAR4, NEURL1B, LMBR1, ZSWIM6, PALB2, BGN, CEL, BIRC3, MACIR, UGT2A3, METRNL, CD36, CXCL8, RNF182, OLFML2B, KNSTRN, ADH1B, MCM3, CKAP2L, LGALS9, SCD, KLF9, CIBAR1, CES3, AHCYL2, NXPE2, FOXD1, RARRES1, SLC6A8, CCL23, CHCHD6, APOBEC3B, VWA5A, BTD, CLCA4, PNO1, ITM2A, SLC26A2, CPA3, CNTN3, CXCL9, CASP5, SPPL2A, FAM151A, ZFPM2, SERTAD4, LGALS2, NONO, DRAM1, MAB21L2, SERPINB5, PLA2G10, KIAA1549, SCGB2A1, CCL8, POLR1F, NMD3, DISP2, PHGDH, NT5DC2, EPOP, TAGLN, CPNE8, CALML4, ISX, BRINP3, BTNL8, ENTPD5, THBS2, DEFA5, TCIM, PITX1, LAMA2, DEFB1, HES6, OTC, MTHFD1, EGLN3, GBA3, NEK2, ACKR1, KCTD9, CBFB, RETREG1, HEPACAM2, HS6ST2, CENPA, PRKAR2B, MTHFD2, TTC28, LDHD, FMO5, DDX60, MUC5B, RECQL4, NAT10, MEX3D, GPR15LG, IGFBP6, BCAR3, NAP1L1, CGREF1, PTX3, TNFRSF17, YAE1, PEX11A, PBK, MSX2, CDK4, KCTD12, ELAVL4, DNAI4, C6orf136, PLAC8, ZP3, ITPKA, TSPAN1, CNN1, RCN1, PLAU, ACADS, SLC6A14, BTNL3, PAQR8, NIPAL1, ACTL6A, SLC35A3, OTOP2, FCGR3A, NDRG2, DNAJC2, MXD1, DAPL1, RCAN1, EPHB3, MCM8, PDX1, IFIT2, PBLD, NAALADL1, CCL28, MSI2, TMEM37, INTS13, SCML1, RTP4, IDO1, IMPA1, CPTP, METTL1, RAE1, IGSF9, SEMA6D, PRSS33, PRAC1, CDHR2, PPBP, NIBAN1, CDC25B, SCARA5, PLS3, RNF152, TIGD2, CD52, CDO1, HOXB13, RPP40, BID, P2RY14, NEXN, KRT24, PROCR, SPDL1, CDK3, SHMT2, C2, LXN, ASAP3, CGN, LYVE1, GPSM2, YTHDF1, PLD1, NMB, PGM1, SLC26A3, RTN1, TEAD4, TMEM161A, MEP1B, DPT, ZNRF3, SFRP2, CES2, FAM3D, ABI3BP, ACADM, FOXF2, TTK, H1-2, AVPI1, SLIT3, HERC5, GOLT1A, AP3S2, DARS1, SOX4, ADRA2A, SLC35D3, HOXB8, FGGY, DTD1, CIMIP2C, CCL21, FOXF1, NUP62CL, LMNB2, ABHD3, SHISA2, WNT2, ENDOD1, ZNF415, FLNC, CASP7, PMEPA1, COL1A2, NHERF1, NEBL, SHCBP1, CSE1L, CXCL3, ABCG2, BCL2L15, TLCD3A, GRAMD2B, FXYD1, MT1M, GPT2, PPA1, TP53RK, LEFTY1, CORO2A, CMTM7, CFH, S100A14, ABCA5, BATF, MGLL, LEMD1, SDCBP2, RNASEL, PCSK7, SDHD, BCAS1, PRR11, DDX27, PTPRO, TCEAL2, CEACAM1, CCDC107, DTL, TMTC1, MAST2, UGT2B17, KCNN4, TRAP1, RSAD2, HACD3, ROBO2, TUBAL3, CPNE1, CCT2, PLAAT2, AURKB, RAVER2, TMIGD1, PLAC9, HSD11B2, CDH3, MAN1A1, SLC7A11, TENT5A, CMTM8, SLC27A5, EVA1A, SECTM1, PAFAH1B3, ADIRF, TTI1, ELOVL6, CXCL6, DDX56, PAQR5, PHLDA1, RARRES2, FITM2, SLC25A20, ZZEF1, CTSE, SLC22A3, PLAAT4, RHOU, NAP1L2, ASNS, SST, TM6SF2, SLC39A5, EEPD1, PAICS, HSP90AB1, CAV1, MMP11, AMPD1, TLN2, CCN5, CLEC10A, CXCL1, GOLM1, ANGPT2, SIPA1L2, TMEM35A, CXCL13, MALL, BUB1, DIAPH3, BCHE, KRT23, TMEM54, CD14, GSN, INHBB, KCNMA1, PRPS1, SND1, MOB3B, CA4, POLE2, TLR3, CYP4X1, NAT9, B3GNT7, MSH6, SP5, GIMAP7, ITM2C, SLC67A1, GGCT, ATOSB, P3H2, TMEM123, PDE8A, CMBL, KLF2, PPAT, GEMIN5, FAM177B, CRYAB, QPRT, CWH43, SHISA3, FABP6, KLK1, ALKAL1, DUS4L, LRRC31, UNC5CL, PDE6A, PRR5L, SELENOP, HAND2, ELOVL5, RNF114, MUC4, TGIF2, GDPD5, PUS7, KLRC1, DUSP1, SAPCD2, EFEMP1, C16orf89, STAP2, CLMN, KLK10, HYCC2, MB, ANXA3, MXI1, MTUS1, TMEM82, SPON1, NKD2, LYAR, TIMP1, CAPN8, BDKRB1, MZT1, GRM8, SLITRK6, COL11A1, MESP1, SSBP2, SLC35G1, SULT2B1, MEOX2, GBA2, SLC41A2, GBP3, PIGZ, TGFBI, CA12, CDK5RAP1, TMEM253, CLIC5, NR3C1, PPM1H, FNDC1, PLP1, PLPP1, PABPC4, GALNT6, MAP3K20, LTK, UBE2C, ARHGEF25, CST1, GPALPP1, BMAL2, CAPN13, C2CD4A, C3, NCAPD3, SCN9A, NKD1, IFITM3, MMP1, CHL1, FIGNL1, PKIB, ZBTB16, HELLS, SAMD9L, HMMR, APOC2, SLC44A4, RETSAT, CDC6, ARRDC4, SPARCL1, ADRM1, CLU, CDK1, RBMS3, QPCT, PGCKA1, EXOSC5, TMEM185B, C2orf15, B3GALT4, CDKN1A, PLA2G2A, RNASE1, DLGAP5, SPARC, SCG2, P2RX4, NOP56, CDHR5, BMP2, TDP2, SMPD1, PATZ1, ACSS2, RAB15, DHDDS, STYK1, ITGA7, MEX3A, MAOB, CLDN8, CKMT2, PTGDR, SLC22A23, PFDN2, MRM2, C11orf86, PRELP, LY6E, AREG, SRPX, CENPF, CDKN3, ARL14, FBL, ADAMTSL3, GPM6A, FZD3, FLNB, FADS1, CIDEB, GPD1L, NLE1, KIF15, PJA2, KRT80, PSMG1, CALU, CDA, NFE2L3, FAP, DAO, GINS3, RAB4B, TCN1, IFITM2, CLDN23, RCAN2, ERCC6L, ACVRL1, TOP1MT, IGSF10, GNL3, CDCA4, GLI3, CHEK1, BEX4, SAMD13, PCDH20, PGAP4, MYOC, ASB2, PACSIN2, MFSD12, DNAAF5, PTPRH, GTF2F2, DSN1, UCHL1, FABP1, HOMER1, MAGI3, TRMT6, NOB1, E2F1, PPP1R14D, ACBD6, REG3A, MT1E, NTMT1, DDIT4, DHCR7, PLCE1, SYNC, GNG4, SNTB1, CD44, AOC3, PROSER1, CCL15, SACK1D, VSIG2, DACH1, SCGN, SEMA3B, SPP1, CCND1, NEFL, GDPD2, CLCA1, C1QTNF12, TMEM243, ASCL2, TNFSF10, PNLIPRP2, COL9A3, CCNA2, MAL, CRAT, VPREB3, SRPX2, IGF1, NKRF, MIDEAS, EGFL6, SLC51B, BEST4, AHCY, SLC5A1, HPGD, MT1X, APCDD1, FNIP2, SLC17A4, ANGPTL1, SLC16A9, CHGA, PTGIS, RETNLB, PITX2, CDK5, GPX3, CR2, EXOSC8, TMEM236, SLC25A34, SLC22A4, TNFRSF12A, CAPN9, MEIS1, PLCL2, CXCL10, UCHL3, ST6GALNAC1, RERG, GPA33, NUF2, KIF2C, KRCC1, MFAP5, FHL1, OSBPL1A, EFNA5, LACTB2, FAM8A1, MMP3, GUCA2B, TMEM45B, EBPL, TUBB3, PAPSS2, BRAT1, NDN, CXCL2, CLEC3B, C19orf33, CCL3, ADGRL3, TRIM31, IRAG2, DSC2, MTM1, MFAP4, CENPK, SERPINH1, FEN1, PLCD1, MMP28, IGL, TRHDE, SLC5A6, NELFCD, MMP10, CASD1, TFCP2L1, FOXM1, TP53INP2, CTTNBP2, BUB1B, HRCT1, ACADVL, CA1, GZMA, LRRC8E, SPMIP6, CPM, NEK6, FOXD2, RNF186, DDX55, HSPH1, SLC35D1, PTGDS, LIAT1, TRIM29, TOP2A, MYC, DDR2, FCER1A, CEP55, NHP2, MYEOV, TMEM97, FCGBP, SORD, ENPP2, ATP6V0D1, DSCC1, BZW2, MAP1B, LMOD1, SYNPO2, EPHB2, LIFR, SLC12A2, EIF4EBP1, COL1A1, SFTA2, POLR1B, AKR1C1, TLCD1, MND1, MATN2, ODAM, SIGLEC1, TMT1A, GSKIP, ZMYND19, ADRB2, SGO2, MAPK3, SH3PXD2B, TGS1, CCT3, ERP27, VLDLR, MCOLN2, PRDX4, RMDN2, DPEP1, PLIN1, SEMA6A, IL1A, KLF4, BARX2, AGO2, PMAIP1, ATP2A3, TNS4, VSNL1, EMP1, SNX8, ASF1B, MTARC2, PTP4A1, TSEN15, GDF15, PACC1, MACC1, GPX2, ALKAL2, CES1, INHBA, BCL2L12, DTYMK, SLC38A5, INSL5, CPT2, PRIM1, TSPAN3, SYNE4, SCNN1A, TRPM2, LRRC1, TXNIP, DNASE1L3, CHP2, SLC25A15, CPT1A, JAM2, CDT1, ISG20, SPINK5, DCN, RRS1, SLC4A4, SMCHD1, ZC3H8, CA2, DKC1, ALDH1A1, PHLPP2, TJP3, POLR1D, CMA1, GLA, RAD54B, ZBTB33, COXFA4L3, RAD18, ACTR5, SYNM, APPL2, GRP, LIPH, SUSD3, ETS2, BDH1, PDLIM3, FOS, SULF1, FSIP1, XDH, EREG, TDO2, SPON2, SPINT1, GGTA1, CCL24, ORC6, EPHX4, HM13, GLTP, CD177, SLC51A, PAG1, MT1H, RERGL, MMP7, APOBR, FERMT1, P2RY1, ACSL6, REG1A, ZDHHC9, CTNNBL1, SLC22A5, LRRC75A, TEX30, TST, CD27, E2F5, FJX1, IFIT1, MCM2, CD46, HMOX1, OMD, MEP1A, SFRP1, DHRS9, NOTUM, SLC23A3, TSPAN7, CCL5, DCAF13, POP1, CMSS1, SPDEF, CHPF, KRT20, SIGMAR1, RRP9, IL13RA2, NSUN5, ATAD2, AKR1B15, KIFC1, RBPMS2, DACT3, ENTPD8, RGS13, TMPRSS2, FBXO5, IRAK1

Column: 12935_2024_3383_MOESM6_ESM.xlsx-Sheet1-Supplementary_Table3_DEGs_in_GSE44861
Genes (267): CDHR5, SPINT1, LGR5, TMEM158, SCGB2A1, PHLDA1, UGDH, SGK1, FABP6, S100A2, GOLM1, GUCA2B, MEP1A, NR3C2, TSPAN7, PMAIP1, PARM1, MS4A12, SFRP4, MT1M, MT1E, P2RY14, GNE, LRRC19, CEACAM1, LGALS2, SRI, GUCA2A, KIF13B, TP53I3, ABHD3, GCNT3, CKAP2, STAP2, NMD3, PTPRH, REG3A, PPP1R14D, KRT23, RAPGEFL1, HSD3B2, RSAD2, CLCA1, MYO1D, SLC30A10, SLC17A4, KRT20, CFD, CDHR2, SLCO1B3, PPM1H, CES2, DNASE1L3, DPT, ASPN, FABP1, INSL5, PDE9A, REG1A, SLC22A3, CXCL11, STMN2, BTNL3, AZGP1, MMP7, SPP1, CLEC3B, MFAP2, GNA11, NEDD4L, SLC9A2, CEMIP, COL15A1, MMP12, SLC4A4, HMGCS2, PLCE1, REG1B, GZMB, UBD, CXCL2, VCAN, SST, CDH19, ADTRP, FXYD3, CXCL1, COL10A1, TWIST1, ADH1B, CCDC68, CA2, DHRS9, SGK2, COL4A1, SRPX, EDN3, DUSP4, PRKACB, COL5A1, LEFTY1, SI, NEDD4, COL1A2, UGT2B17, MT1H, HPGD, GPA33, MYO1A, TJP3, TGFBI, CR2, PLAAT3, NR1H4, GEM, SULT1A2, ARL14, SPOCK1, MMP1, DPEP1, NOX4, SMPDL3A, PBLD, CHI3L1, RFC3, RGS13, COMP, JCHAIN, AGT, TST, TIMP1, PLS3, ZG16, SULT1B1, HILPDA, CD46, CLMN, CA4, MT1X, MMP3, UGT1A4, ANPEP, CXCL3, DSC2, PCK1, IRAG2, TUBAL3, CFI, ENTPD5, NFE2L3, TPH1, TPX2, SLC26A2, COL5A2, WFDC2, TESC, PGCKA1, PIGZ, LY6G6D, BMP2, TSPAN1, SCNN1B, SLCO4A1, CXCL14, CDH11, ABCB1, AKR1B10, ABCG2, PADI2, UGT1A6, SLC7A5, HSD11B2, TNFAIP6, EREG, TNFRSF17, MUC4, SPINK5, BCAS1, H1-2, HHLA2, FCGBP, PLA2G10, CD19, SLC44A4, PLAC8, SLC22A5, SLC26A3, SFRP1, COL11A1, XPOT, LGALS4, MMP28, MUC2, CDH3, VIPR1, CXCL13, CA7, INHBA, NXPE4, VIP, FAP, KLF4, TCN1, DEFB1, ETHE1, IMPA2, DUSP14, KRT24, PYY, THBS2, PLAU, APOBEC3B, MISP, SERPINB5, C1orf115, UGT2A3, TDO2, ANKRD40CL, SULF1, SPIB, MATN2, IL1R2, GDPD3, TFF3, OLFML2B, C7, GTF2IRD1, THY1, TCL1A, CLCA4, HSD17B2, CA1, POU2AF1, MT1F, SULT1A1, SERPINE1, TRIB3, CKB, ECT2, CHRDL1, CD177, GCG, QPCT, CLDN8, PERP, MAOA, ITM2C, CA12, BMAL2, MALL, VSNL1, INAVA, PTGS2, ABCA8, AQP8, KLK1, DEFA5, CHGA, ADAMDEC1, ACADS, A1CF, AMPD1, BEST2, CEACAM7, MGLL, ANOS1, SELENBP1

Column: 12935_2024_3383_MOESM7_ESM.xlsx-Sheet1-Supplementary_Table4_DEGs_in_GSE136735
Genes (319): SLA, SPP1, GTF2F2, CBLN2, COL5A2, TRIB3, EDNRA, SLC8A3, PERP, TRPM2, SLC16A3, ANOS1, ADGRB1, CMTM8, PCDH18, AVL9, PODNL1, NXT2, TOX2, PHOX2B, CBFA2T3, ASPA, LSP1, COL3A1, YAE1, P2RX1, CFD, ADAM12, CNIH3, TMEM100, COL24A1, MMRN1, MMP3, MATN3, PLP1, MUC2, SSR3, SFRP1, CCND1, PCDH11Y, ADRB2, TMEM200A, ERO1A, MACC1, MADCAM1, KIF5C, TNXB, PMEPA1, VIT, SOX4, MYO6, NFE2L3, BTK, RCAN2, GNG7, EPHX4, CST1, ITLN1, RPP40, FAM3B, CEND1, CTSG, ENTPD3, C16orf89, CFP, TMTC4, GRP, IGFBP3, WNT11, LYVE1, AMACR, CEMIP, TNFSF4, CP, SCGN, KRT80, PITX2, DPEP1, DNAH14, LGR5, PLOD2, CLCA1, CDH11, VEGFD, LRAT, KIF26B, UNC5B, CDH3, GATC, GIMAP5, NCF4, LOX, TTYH1, SST, HDC, FERMT1, CRYBA2, ALDH1B1, VSNL1, TSPO2, NEFL, ADGRG6, GJB2, CHODL, SLC6A6, FJX1, KIF1A, FAM107A, TMEFF2, SNTB1, CPNE7, PLXDC2, COL10A1, LRP12, POSTN, ADAM28, CADM3, THBS2, ATP2C1, KIT, FAM180B, EXOC3L4, XKR4, GCG, SMIM5, NICOL1, ASCL2, TCL1A, ZNF469, OLFML2B, ABCA8, PLAC9, BIRC3, PI16, PIRT, NETO2, SALL4, COL1A1, CCN4, CHRM1, COL19A1, PLPP4, CALB2, MAF, CCL19, COL12A1, ACE2, RERGL, CAPN6, STRA6, INHBA, LPAR1, SULF1, FAIM2, MAL, CLEC3B, TGFBI, DNER, DKK2, COMP, ITM2A, SPOCK1, DCSTAMP, BEST2, RNF43, P2RY14, SULF2, APOC1, RSPO3, ACTL10, CD48, IL11, ELAVL4, IL10RA, TMSB15A, NANOS3, CEL, GREM2, CYP2B6, TBX1, PLAU, FCGBP, PLCB4, WNT2, COL4A1, PACSIN1, MXRA5, MAMDC2, S100A2, ENC1, HILPDA, DCAF13, SHISA2, LHFPL4, SCARA5, GRIN2D, FCGR3A, PID1, KRT24, FOXQ1, SULT2B1, PRAP1, GPSM2, CIBAR1, MMP7, ANLN, RUNX1, LHFPL7, DENND2A, TNFSF15, TREM2, ETV4, PTPRCAP, EGFL6, TEAD4, ITGBL1, HSPH1, AADACL2, CHGA, NTN1, ITK, MOSPD1, CLDN1, ALKAL1, SLC16A1, LRRC15, TGFBR3, FAP, CCR7, CST2, NPY2R, AGT, SQLE, CA1, SLC39A10, TTR, POU2AF1, RHEX, STMN4, MT3, OR51E1, ATP9A, S1PR4, ZBTB33, CXCR4, COL1A2, DOCK10, SRPX2, TLX2, TMEM132A, MEST, LY6G6D, PLPP3, CLEC10A, SOX11, F2RL2, MET, PFDN4, MATN2, ZNRF3, FAM91A1, FCGR2B, ZG16, FNDC1, SPIB, PRPH, ADRB1, TIMD4, NOX4, DIO2, POGLUT2, MMP11, ABI3BP, IGFBP6, SMIM14, SVOP, ADAMTS12, SRL, KRT23, CTHRC1, MYOC, CYTIP, COL8A1, FZD8, BFSP1, TPPP3, LILRB5, CCL21, P3H4, DNASE1L3, HRK, ARID3A, TNNC2, SLITRK3, HECW2, LNX2, KCNA6, RAB8B, GFRA2, ANKH, SFRP4, ISM1, ACAN, CD209, AJUBA, GPM6B, OLR1, CTNND2, GSTM5, ATG16L2, ANTXR1, EVA1A, WNT5A, FLT1, LGALS2, LOXL2, NDRG4, CXCL12, F2R

Column: 12935_2024_3383_MOESM8_ESM.xlsx-Sheet1-Unnamed_1
Genes (10): PLAU, SULF1, COL1A2, GCG, THBS2, COL10A1, COMP, SPP1, MMP3, TGFBI

Column: 12935_2024_3383_MOESM9_ESM.xlsx-Sheet1-Supplementary_Table6_Co-expression_genes_of_SULF1
Genes (348): CALHM2, MXRA8, FRMD6, ARSI, SMIM10, RFLNB, NKAP, SPON2, MMP13, ARHGAP29, ZNF689, LRRN1, EBF2, TCF4, RAB31, LOXL2, CNRIP1, JAZF1, GUCY1A1, MUC2, PAPSS2, ADAMTS16, ITGA1, NOX4, SRRM3, ARMC9, MMP2, ADAMTS6, HSPB2, IL36RN, SP110, PLA2G2F, TRPC3, GAS1, ABHD12B, FGF12, ENOX1, PCDH7, PUS1, FAP, PABPC5, PLPP4, THBD, BDH1, RBP7, DOK5, KCNK12, COL3A1, CARHSP1, CRIP2, DHX37, MATN3, UBTD2, PALLD, CLEC2L, SERPINF1, LPAR4, REEP5, CLEC1A, BIRC2, ARAF, TCEAL3, AZIN2, CREB1, RASSF8, SLC6A17, PAMR1, LRRC32, CSF2RA, F2R, GFPT2, INKA1, SYDE1, FSTL1, GLT8D2, KIAA1755, MYL4, CORO2A, MEOX2, ASPN, ZNF763, PLA2G4F, LTBP1, EMD, ATP6AP1, CXCL13, ADAM12, FEZ1, LBH, LYVE1, FERMT2, PPFIA2, C1QTNF6, SGCE, MAGED4, CCN4, ARHGEF9, COL24A1, CALCRL, PHETA2, LY6E, NUDT11, RAMP3, MTNR1A, BGN, FCGR2C, ANGPTL2, ERC2, ZNF347, EFNB1, GIN1, SRSF12, FAM199X, CAV1, DSEL, CD47, COL5A2, RFTN1, PPP2R1A, SCGB3A1, TTLL12, MEOX1, OR2A2, CDK14, UNC5A, EMCN, SLFN12, LHFPL6, ITGAV, COL8A1, CFL2, KLHL26, DYRK1B, BCAP31, SPARC, EFHD1, ACSS2, TIMP3, EXOC3L2, SPOCK1, IHO1, TCEAL6, ZHX3, APBA2, GPR55, BCAT1, TNC, FAM167B, CFH, CXCL12, EFS, RFTN2, CAVIN3, WDR13, CSRP2, KCNJ8, FYRD1, OLFML1, RASL12, ADAMTS5, ADCK1, GPRC5B, EMP3, PTHLH, ANGPT2, FZD10, SLC35A2, EIF2S3, KCNJ9, DHRS11, GSDME, GJA1, FAAH2, ECEL1, SH3RF3, AK5, EHD3, ILK, MCHR1, TMEM119, CYBRD1, CHN1, ARPP21, NPM2, FEZ2, RAMP2, C1QL1, CAPN5, VIT, SLC29A2, ADAMTS3, HTRA3, DPYSL3, MCEMP1, MFAP5, MXRA7, APEX2, SCHIP1, SCARF2, P4HA3, SHMT2, NKX3-2, ETFDH, SYNDIG1, OAZ2, MFAP2, CD109, KSR2, SGIP1, FNDC4, CGGBP1, SP100, SELE, INHBA, SNAI2, DZIP1L, ANTXR1, AQP1, DZIP1, CCL21, COL15A1, DKC1, UBTD1, MFRP, HACD1, AFAP1L1, GNB4, CALD1, RECQL, IKBIP, DAGLA, DIRAS3, CKLF, COPZ2, EDA2R, HUS1B, ADGRF5, AGBL4, CCDC3, GALNT15, UCHL1, ARL9, CMKLR2, ISLR, SPP1, VWA8, MID1IP1, MAGED4B, THY1, PCOLCE, ITGB1, GUCY1B1, SERPINH1, ECSCR, IL12B, CPZ, MAOA, LAMA4, LAYN, RPS6KB1, ITGA5, TLR2, PRSS21, PDGFC, CXCR4, HTRA1, PLPP7, CSMD2, ABLIM2, STC1, NNMT, TMEM74, TM4SF1, DHFR, KCNH1, FAXC, RAB3C, CLMP, PTGIR, KANK4, DGKI, GRID1, PDGFA, REM1, GJB1, MEIS3, HDAC9, PGBD1, C1S, PDGFRL, MED7, KCNT2, CDH11, CERCAM, HEATR4, IRAK3, ACOT11, DLC1, PRSS8, GPR62, STIP1, TENM3, LUM, PFKM, PDLIM4, CNTFR, PDPN, AIFM1, ST6GALNAC5, PRRX1, MSC, SYAP1, TRPC6, FIBIN, FILIP1L, GSTM5, ALPK2, ZNF136, COL6A2, PDHA1, COL13A1, DLL4, ADGRL4, SPATS2L, TBX1, MRAS, PECAM1, FGF1, WWTR1, TUBB6, LPAR5, ST3GAL6, CSGALNACT1, LDB2, VIM, EFEMP2, CCDC8, PRR16, KIAA1586, ARMCX1, NLRP9, FBLN2, APOBEC3G, TSR2, MLLT11, FBN1, GPR137C, MYCT1
